Paper: PMC8517248
Gene lists read by software from the paper's tables and supplementary files (Rummagene). Names were converted to human gene symbols, whatever the organism studied; row order is not kept.

Column: Table1.DOCX-0-Primer
Caption: Click here for additional data file
Genes (5): BGLAP, CTSK, RUNX2, SPP1, TRAP
